Paper: PMC3659096
Source: Rummagene, which extracts columns of genes from supplementary tables. Genes are given as human symbols even where the study used another organism, and not in the table's order.

Column: pone.0063251.pdf-7-Unnamed_1
Genes (9): ALG3, CCL11, CCL17, CCL20, CXCL1, CXCL10, CXCL5, S100A8, S100A9
